Paper: PMC7229159 (part 3 of 5)
Source: Rummagene, which extracts columns of genes from supplementary tables. Genes are given as human symbols even where the study used another organism, and not in the table's order.

Column: 41467_2020_16225_MOESM5_ESM.xlsx-Ensembl_gene_ID-Unnamed_2
Caption: Supplementary Data 2
Genes (1758): AAGAB, AARS1, AASDHPPT, ABAT, ABCA3, ABCA5, ABCC5, ABCF3, ABHD10, ABHD11, ABHD12, ABHD8, ABLIM2, ABLIM3, ABR, ACAD8, ACD, ACHE, ACOT7, ACOT8, ACSL4, ACTL6B, ACTR1B, ACTR6, ACVR2A, ACYP1, ADAM22, ADAM23, ADCYAP1, ADD2, ADGRB2, ADGRB3, ADGRL1, ADGRL3, ADISSP, ADK, AGAP1, AGAP3, AGBL4, AGBL5, AGK, AGPAT4, AGTPBP1, AIFM1, AK5, AKAP11, AKAP6, AKIP1, AKR1C2, ALDH5A1, AMACR, AMER2, AMER3, AMN1, AMOTL1, AMPD2, AMPH, ANK3, ANKMY2, ANKRA2, ANKRD17, ANKRD39, ANKRD46, ANKRD52, ANKRD55, ANKRD6, ANKS1B, ANO5, ANTKMT, ANXA6, AP1M1, AP1S1, AP1S2, AP2A1, AP2A2, AP3B2, AP3D1, AP3M2, APBA1, APBA2, APBB1, APBB3, APLP1, APOO, AREL1, ARFGEF3, ARG2, ARHGAP20, ARHGAP24, ARHGAP26, ARHGAP33, ARHGAP35, ARHGAP44, ARHGEF10L, ARHGEF12, ARHGEF7, ARHGEF9, ARID4A, ARL16, ARL4C, ARL4D, ARL8A, ARMC1, ARMC6, ARNT2, ARPC1A, ARPP21, ARRB2, ASGR1, ASNS, ASPHD1, ASS1, ASXL3, ATCAY, ATF2, ATG16L1, ATG16L2, ATG4B, ATL1, ATP13A2, ATP1A3, ATP2B2, ATP6V1A, ATP6V1B2, ATP6V1C1, ATP6V1E1, ATP6V1H, ATP8A2, ATPSCKMT, ATR, ATRN, ATXN2, AUH, B3GALNT1, B3GALT1, B3GAT3, B4GALNT1, B4GALT3, B9D1, BABAM1, BAG1, BAG4, BAIAP3, BASP1, BBS7, BCAS4, BCAT1, BCL2L1, BCL9, BCS1L, BDNF, BECN1, BEND6, BEX5, BICRAL, BID, BIN1, BMERB1, BOD1L1, BOK, BOLA3, BORCS5, BPHL, BRI3BP, BRINP1, BRMS1L, BRSK2, BSN, BTBD1, BTBD10, BTBD3, BTBD9, BTN2A1, BTRC, BUB3, C10orf88, C11orf87, C12orf76, C15orf61, C17orf75, C19orf12, C1D, C1QL1, C1QTNF4, C1orf174, C1orf216, C22orf42, C2CD5, C2orf69, C2orf80, C3orf18, C5orf22, C9orf72, CA11, CACNA1B, CACNA1E, CACNA2D1, CACNB1, CACNB2, CACNB3, CACNB4, CACNG3, CADM2, CADM3, CADPS, CALB2, CALY, CAMK1D, CAMK1G, CAMK2A, CAMK2B, CAMK2G, CAMK2N1, CAMKV, CAMTA2, CAP2, CAPRIN2, CARD19, CASD1, CASKIN1, CBLB, CBR4, CBX1, CC2D1A, CCDC107, CCDC112, CCDC136, CCDC184, CCDC28A, CCDC32, CCDC6, CCDC74A, CCDC90B, CCDC91, CCDC92, CCK, CCM2, CCNA1, CCND3, CCNDBP1, CD200, CD55, CD99L2, CDC123, CDC37L1, CDC42BPA, CDH10, CDH13, CDH18, CDIP1, CDIPT, CDK10, CDK14, CDK5, CDK5R1, CDK5R2, CDKL2, CDKN2D, CEACAM21, CELF2, CELF3, CELF4, CELF5, CELSR2, CELSR3, CEND1, CENPT, CEP15, CEP170, CEP170B, CEPT1, CERS6, CERT1, CFAP410, CFDP1, CGREF1, CHAC1, CHCHD10, CHCHD6, CHD5, CHGA, CHIC1, CHMP6, CHMP7, CHN1, CHST1, CHST8, CIAO1, CIAO3, CIAPIN1, CISD1, CISD2, CIT, CIZ1, CKMT1A, CKMT1B, CLASP1, CLCN4, CLCN6, CLEC2L, CLGN, CLIP2, CLIP4, CLPP, CLSTN2, CLSTN3, CLTB, CLVS1, CMAS, CMC1, CMIP, CMSS1, CNEP1R1, CNIH2, CNKSR2, CNR1, CNST, CNTFR, CNTN1, CNTN2, CNTN4, CNTNAP1, CNTNAP2, COA1, COCH, COMMD7, COMMD8, COMMD9, COMTD1, COPRS, COPS7A, CORO2B, CORO6, COX11, COX17, CPEB1, CPEB3, CPLX2, CPNE7, CPSF3, CRABP1, CRACD, CRBN, CREG2, CRELD1, CRMP1, CSDC2, CSE1L, CSMD1, CSMD2, CSMD3, CSNK1G3, CSRNP3, CTC1, CTIF, CTNNA2, CTNND2, CTXN1, CUL2, CX3CL1, CXXC4, CYB561, CYFIP2, CYGB, CYP46A1, CYP4X1, CYRIA, CYRIB, DAGLB, DBNDD1, DCK, DCLK1, DCTPP1, DCUN1D4, DCX, DDX25, DEDD2, DEF8, DENND5B, DENR, DGCR2, DGCR6, DGCR6L, DGKE, DGKZ, DHPS, DHRS13, DIP2A, DIRAS1, DIRAS2, DIRAS3, DISP2, DLAT, DLG1, DLG2, DLG4, DLK1, DLL3, DMAC2, DMAP1, DMKN, DMRTA2, DMTN, DNAAF9, DNAH14, DNAJA3, DNAJA4, DNAJB14, DNAJB5, DNAJC12, DNAJC16, DNAJC19, DNAJC30, DNAJC4, DNAJC5, DNAJC6, DNASE1, DNER, DNM1, DNM1L, DNM3, DOC2A, DOCK4, DOK6, DPF1, DPYD, DPYSL3, DPYSL4, DPYSL5, DSCAM, DSTYK, DTD1, DTNB, DTNBP1, DTX3, DUSP26, DUSP3, DUSP8, DYNC1I1, DYNC1LI1, DYNLL2, DYNLT3, DZIP3, EBP, ECSIT, EDEM3, EDIL3, EEF1A2, EEF1AKMT1, EEFSEC, EEIG2, EFCAB7, EFNA5, EFR3A, EFR3B, EGFL7, EHBP1, EHD3, EID2B, EIF2B3, EIF2B5, EIF4E3, EIF4G3, EIPR1, ELAPOR1, ELAVL2, ELAVL3, ELAVL4, ELMO1, ELOVL4, ELOVL6, EML6, ENC1, ENDOD1, ENDOG, ENOX1, ENPP5, ENTPD6, EOLA2, EPB41L1, EPB41L3, EPHA10, EPHB1, EPHB2, EPHB6, EPM2AIP1, EPN1, EPS15, ERC1, ERC2, ERICH3, ERO1A, ESCO1, ESYT2, ETS2, EVI5L, EVL, EXOC1, EXOC2, EXOC6, EXOSC5, EXOSC7, F12, FAAH, FABP3, FADS3, FAF1, FAHD1, FAM110B, FAM117B, FAM131A, FAM131B, FAM133A, FAM13B, FAM13C, FAM161A, FAM174B, FAM216A, FAM217B, FAM219A, FAM220A, FAM234B, FAM241B, FANCL, FARSA, FARSB, FAXC, FBLL1, FBXL15, FBXL16, FBXL2, FBXO34, FBXO41, FBXO42, FBXO44, FBXO6, FBXO9, FBXW2, FBXW7, FCHSD1, FEM1B, FGF12, FGF13, FGF14, FH, FHOD3, FIBP, FIG4, FKBP1B, FKBP4, FLRT3, FLYWCH2, FNBP1L, FNDC9, FOCAD, FOXRED1, FRAS1, FRRS1L, FRY, FSD1, FTSJ1, FUNDC1, FUT9, FZR1, GABRA1, GABRA2, GABRA3, GABRA5, GABRB1, GABRB3, GABRG2, GALE, GALNT11, GALNT16, GALNTL6, GALT, GAMT, GAP43, GARIN5A, GARNL3, GATB, GCHFR, GCK, GDAP1, GDAP1L1, GDPD1, GEMIN2, GFM2, GFOD1, GFOD2, GFPT1, GGT7, GIT1, GLOD4, GLRA2, GLRB, GLS, GLS2, GMPR2, GNAI1, GNAL, GNAO1, GNAQ, GNAZ, GNB5, GNE, GNG3, GNG4, GOLGA7B, GOLGA8A, GOT1, GOT2, GPAT4, GPATCH4, GPHN, GPR12, GPR137C, GPR158, GPR162, GPR176, GPRASP1, GPRASP2, GPRASP3, GPRIN1, GPX3, GRAMD1B, GRB10, GRB2, GRIA2, GRIA4, GRIK2, GRIN1, GRIN2B, GRIPAP1, GRK3, GRK6, GRM7, GRPEL2, GSPT2, GTF2F1, GTF3A, GUCY1B1, H2AC25, H2BC11, H4C3, HACD1, HAGH, HAGHL, HAP1, HARS1, HCN3, HDAC11, HDAC5, HDAC6, HDAC8, HDGFL3, HEATR5B, HECTD4, HECW1, HENMT1, HERC1, HGSNAT, HID1, HIVEP3, HK1, HLTF, HMGA1, HMGCLL1, HMOX2, HNRNPA1L2, HOOK2, HPCA, HPCAL1, HPCAL4, HPF1, HPRT1, HRAS, HSD11B1L, HSDL1, HSF2, HSPA12A, HSPA4L, HSPA6, HTR2A, HTR5A, HYCC2, IAH1, IBTK, ICA1, ICA1L, IDH3A, IDH3B, IFT20, IFTAP, IGBP1, ILKAP, IMMP1L, IMMT, IMP4, IMPA1, IMPDH1, INA, INAFM1, INPP1, INPP4A, INPP5A, INPP5F, INPP5J, INSIG2, IP6K1, IQSEC1, IREB2, IRGQ, ISG15, ISOC1, ISYNA1, ITGA3, ITGB1BP1, ITPK1, JAKMIP1, JAZF1, JPH4, KANTR, KATNB1, KBTBD6, KCNA3, KCNAB2, KCNC2, KCND3, KCNIP4, KCNJ6, KCNK3, KCNK9, KCNMA1, KCNQ2, KCNQ3, KCTD13, KCTD17, KCTD6, KDM1A, KGD4, KHDRBS2, KIAA0319, KIAA0319L, KIAA0513, KIF1A, KIF21A, KIF21B, KIF2A, KIF3A, KIF3B, KIF3C, KIF5A, KIFBP, KLC2, KLF12, KLHDC2, KLHDC8B, KLHDC9, KLHL12, KLHL2, KLHL22, KLHL35, KRABD4, KRAS, KRT18, KRT222, KSR2, L1CAM, L3MBTL1, L3MBTL2, LAGE3, LANCL1, LANCL2, LARP1, LARP1B, LBH, LCMT1, LCORL, LDAF1, LEO1, LGI1, LGI3, LHFPL3, LIN7B, LMBR1, LMBRD2, LMTK2, LMX1A, LNPK, LONRF2, LPCAT4, LPIN1, LPIN2, LRFN5, LRPPRC, LRRC40, LRRC47, LRRC4B, LRRC4C, LRRC55, LRRC61, LRRC7, LRRN2, LRRN3, LRRTM2, LRSAM1, LRWD1, LSM1, LSM4, LTO1, LUZP2, LY6E, LYNX1, LYSMD1, LYSMD2, LZTS3, M6PR, MAD1L1, MADD, MAEA, MAL2, MAML3, MAMLD1, MAP1A, MAP2K1, MAP2K4, MAP3K12, MAP3K9, MAP7D2, MAPK8IP2, MAPK8IP3, MAPK9, MAPRE3, MAPT, MARCHF1, MARCHF4, MARK1, MAST1, MAST2, MAST3, MAT2B, MATCAP1, MATCAP2, MBD4, MBLAC2, MBNL2, MBOAT7, MBP, MBTPS2, MCAT, MCF2L, MCM4, MCOLN1, ME1, ME3, MEAF6, MECR, MED10, MED23, MED24, MEGF8, MEIS3, MESP1, METAP1, METTL22, METTL5, MFN2, MFSD6, MFSD8, MGAT3, MGRN1, MIA3, MIEF2, MIGA1, MIMS1, MINDY3, MKKS, MKRN1, MMD, MMGT1, MMP17, MMS19, MOAP1, MON1A, MORN4, MPHOSPH6, MPP2, MPP3, MRFAP1L2, MRM2, MRPL1, MRPL10, MRPL12, MRPL15, MRPL17, MRPL28, MRPL34, MRPL39, MRPL44, MRPL46, MRPL48, MRPS15, MRPS23, MRPS25, MRPS26, MRPS31, MRPS33, MRTFA, MRTFB, MSANTD3, MSANTD4, MSH2, MTCH2, MTLN, MTMR2, MTMR4, MTMR6, MTMR7, MTMR9, MTSS1, MTURN, MTX2, MUC12, MYCBP2, MYEF2, MYG1, MYO5A, MYO9A, MYT1L, MZT1, MZT2A, MZT2B, N4BP2L1, NAA10, NAA80, NACAD, NALCN, NALF1, NANS, NAP1L2, NAP1L5, NAPB, NAPG, NAT14, NBEA, NCAM2, NCAPH2, NCBP2AS2, NCDN, NCKIPSD, NCOA7, NCS1, NDEL1, NDN, NDRG3, NDRG4, NDUFAF2, NDUFAF4, NDUFAF5, NDUFAF6, NDUFS2, NDUFV3, NECAB1, NECAB2, NECAP1, NECTIN1, NEDD4L, NEFH, NEFM, NEIL1, NELL2, NEO1, NEURL1, NFASC, NFS1, NGB, NGEF, NGLY1, NHLRC3, NICN1, NIPAL3, NIPSNAP1, NIPSNAP3A, NISCH, NIT1, NKIRAS1, NKRF, NLGN1, NLGN4X, NLN, NMNAT2, NMRK1, NOC2L, NOC4L, NOL3, NOL4, NOL4L, NOMO1, NPAS4, NPM2, NPRL2, NPTXR, NQO2, NR2F6, NR4A2, NRG1, NRIP3, NRN1, NRP1, NRSN1, NRSN2, NRXN1, NRXN2, NRXN3, NSF, NSG1, NSG2, NT5C3A, NT5C3B, NT5DC2, NTAQ1, NTHL1, NTMT1, NTPCR, NUDCD3, NUDT10, NUDT11, NUDT14, NUDT15, NUDT21, NUDT3, NUP93, OARD1, OCIAD2, OCRL, OGDHL, OLA1, OLFM1, OMG, OPA1, OPRL1, OPTN, ORAI2, ORC4, OSBPL8, OSBPL9, OSTM1, OXCT1, P4HTM, PACRG, PACSIN1, PAFAH1B1, PAFAH1B3, PAK1, PAK3, PANK4, PAPOLG, PARD6B, PARL, PARP2, PARP6, PARVB, PATJ, PCBD1, PCBP3, PCDH17, PCDHGC4, PCLO, PCMTD1, PCNX2, PCP4, PCSK1, PCSK2, PDCD2L, PDE4A, PDE4D, PDGFA, PDHA1, PDHX, PDIA2, PDP1, PDXK, PDZD4, PEG10, PET117, PEX1, PEX11B, PFDN4, PGAP1, PGAP4, PGM2L1, PGP, PGS1, PHACTR1, PHACTR3, PHF14, PHF24, PHKG2, PHLDA2, PHTF1, PHYHIP, PHYHIPL, PI4KA, PIANP, PICK1, PID1, PIGC, PIM2, PIN4, PINK1, PIP4P2, PITPNM1, PITPNM3, PJA1, PKIA, PKIB, PLA2G15, PLBD2, PLEKHA1, PLEKHA6, PLEKHB2, PLEKHJ1, PLK2, PLPP7, PLPPR1, PLPPR4, PLXNA1, PLXNA4, PMEPA1, PMM1, PMS1, PNCK, PNKP, PNMA2, PNMA3, PNMA6F, PNMA8A, PODXL2, POFUT4, POLB, POLR3A, POLR3K, POMGNT2, POMK, POP7, POU2F2, PPCS, PPFIA2, PPFIA3, PPID, PPIL1, PPIP5K2, PPM1A, PPM1G, PPM1H, PPME1, PPOX, PPP1CA, PPP1R14C, PPP1R1A, PPP1R9A, PPP2R2B, PPP2R2C, PPP2R2D, PPP2R3C, PPP2R5B, PPP3CB, PPP3R1, PPP5C, PREB, PRICKLE1, PRKACA, PRKAG2, PRKAR2A, PRKAR2B, PRKCB, PRKCI, PRKCZ, PRKRA, PRMT6, PRMT7, PRPF19, PRPSAP2, PRR36, PRR7, PRRG3, PRRT2, PRUNE1, PRUNE2, PSD, PSD2, PSEN2, PSMG1, PSMG3, PSMG4, PTBP2, PTCHD1, PTGES2, PTPN5, PTPRM, PTPRN, PTPRN2, PTPRO, PTPRU, PTS, PWWP3B, QDPR, QPCT, R3HCC1, R3HDM1, RAB11FIP4, RAB12, RAB15, RAB24, RAB27B, RAB39B, RAB3A, RAB3B, RAB3C, RAB3GAP2, RAB6B, RAB6D, RAB9B, RABEP1, RABGAP1L, RABGGTA, RABIF, RABL2B, RAC3, RADX, RALGDS, RALGPS1, RALYL, RAMAC, RANBP6, RANGAP1, RAP1GAP, RAP1GDS1, RAPGEF2, RAPH1, RARS1, RASAL1, RASAL2, RASD2, RASGRF1, RBFOX2, RBFOX3, RBM18, RBP4, RCAN2, RCAN3, RDH13, REEP1, RELL2, REM2, RET, RETREG1, RFK, RFX7, RGS17, RGS2, RGS3, RGS8, RGS9, RHBDL1, RHOT1, RIC3, RIIAD1, RIMBP2, RIMS1, RIMS2, RIMS3, RIPPLY2, RIT2, RITA1, RMND1, RND2, RNF113A, RNF128, RNF14, RNF150, RNF152, RNF157, RNF170, RNF175, RNF26, RNF34, RNF41, RNF8, RNFT2, RNGTT, RNMT, ROBO2, ROGDI, RPAIN, RPH3A, RPL26L1, RPS6KC1, RPS6KL1, RPUSD1, RPUSD3, RRAGB, RSPH3, RTBDN, RTCA, RTL10, RTL6, RUBCN, RUFY2, RUNDC3A, RUNDC3B, RUNX1T1, RUSC1, RUSC2, RWDD2A, SAE1, SAMD12, SAMM50, SAP130, SCAF1, SCAI, SCAMP1, SCAMP5, SCFD1, SCG2, SCMH1, SCN1A, SCN2A, SCN2B, SCN3A, SCN3B, SCN7A, SCN9A, SCRN1, SDAD1, SDHA, SDHAF1, SDHAF4, SEC23A, SEC61A2, SEMA4D, SEPTIN3, SEPTIN4, SEPTIN5, SEPTIN6, SEPTIN8, SERGEF, SERP2, SERPINB9, SESN1, SEZ6, SEZ6L2, SFXN1, SFXN3, SGIP1, SGSM1, SGSM2, SGSM3, SGTB, SH2D3C, SH3BGRL2, SH3BP5, SH3GL2, SH3GL3, SH3GLB2, SHISA9, SHISAL1, SHOC2, SHROOM2, SHTN1, SIAE, SIN3B, SKIC8, SLBP, SLC16A14, SLC17A6, SLC18A2, SLC1A1, SLC1A6, SLC24A2, SLC24A3, SLC25A12, SLC25A14, SLC25A22, SLC25A36, SLC25A46, SLC26A11, SLC27A4, SLC29A1, SLC2A11, SLC2A13, SLC2A6, SLC30A9, SLC33A2, SLC35B4, SLC35F1, SLC35G2, SLC37A1, SLC38A1, SLC41A2, SLC45A1, SLC4A10, SLC4A1AP, SLC4A3, SLC60A1, SLC6A1, SLC6A15, SLC6A17, SLC7A14, SLC7A4, SLC8A1, SLC8A2, SLC9A6, SLITRK1, SLITRK3, SLITRK4, SMAP2, SMARCA2, SMARCA4, SMIM12, SMIM17, SMIM18, SMIM29, SMIM8, SMPD3, SMS, SMYD3, SNAP25, SNAP47, SNAP91, SNAPC5, SNCA, SNCB, SNCG, SNPH, SNRK, SNRNP35, SNTG1, SNX10, SNX27, SNX30, SOCS5, SORBS2, SPATA2L, SPDYE3, SPIN2B, SPIN3, SPOCK1, SPOCK2, SPOCK3, SPOUT1, SPRYD3, SPRYD7, SPTB, SPTBN4, SRD5A1, SRPK2, SRRM3, SRRM4, SRSF12, SS18L2, SSH2, SSNA1, SSTR1, ST3GAL3, ST3GAL5, ST7, ST8SIA2, ST8SIA3, STAM, STARD10, STAT4, STC1, STEEP1, STK25, STMN2, STMN3, STMN4, STOML1, STOX2, STPG1, STRBP, STRIP1, STX18, STX1A, STX1B, STX7, STXBP1, STXBP5, SUCLA2, SUCLG1, SUDS3, SUGP1, SULT4A1, SUPT7L, SURF2, SURF6, SUSD4, SV2A, SYBU, SYCE1L, SYN1, SYN2, SYNGR1, SYNGR3, SYNJ1, SYP, SYT1, SYT13, SYT17, SYT3, SYT4, SYT5, TAC1, TADA1, TAFA2, TAGLN3, TANC2, TANGO2, TAOK3, TARBP1, TARS2, TBC1D22B, TBC1D25, TBC1D9, TBCK, TBP, TBPL1, TCAF1, TCEA2, TCEAL5, TCF20, TECPR1, TENM2, TENT4B, TERF2, TGFBR3L, TH, THAP10, THAP4, THOC3, THOC7, THOP1, THY1, TIMCC, TIMM10, TIMM17B, TIMM22, TIMM50, TIPRL, TLE4, TM2D3, TMCC2, TMED8, TMEFF2, TMEM106C, TMEM120B, TMEM130, TMEM132A, TMEM132B, TMEM141, TMEM145, TMEM150C, TMEM151A, TMEM160, TMEM163, TMEM17, TMEM175, TMEM178B, TMEM179, TMEM181, TMEM183A, TMEM196, TMEM25, TMEM35A, TMEM42, TMEM70, TMEM91, TMOD2, TMPO, TMSB15B, TMUB1, TMX4, TNR, TOLLIP, TOM1L2, TOMM40, TOMM70, TOX2, TP53BP1, TP53I11, TPD52, TPGS2, TPRG1L, TRANK1, TRAPPC1, TRAPPC11, TRAPPC13, TRAPPC2L, TRAPPC6B, TRAPPC9, TRIM2, TRIM23, TRIM3, TRIM32, TRIM36, TRIM37, TRIM44, TRIM46, TRIM9, TRIT1, TRMU, TRUB1, TRUB2, TSC22D3, TSG101, TSLIG3C, TSPAN2, TSPYL2, TSR2, TSTD1, TTC13, TTC7B, TTC9B, TTI1, TTL, TTLL7, TTPAL, TUB, TUBA4A, TUBB4A, TUBG1, TUBGCP4, TULP4, TUNAR, TUSC2, TXNDC9, TXNL4A, TZMP1, UBA5, UBALD1, UBASH3B, UBE2E2, UBE2F, UBE2O, UBE2T, UBE2Z, UBFD1, UBL4A, UBL7, UBXN6, UCK2, UCKL1, UGCG, UHMK1, ULK3, UNC119, UNC13A, UNC79, UNC80, UQCC1, UQCC2, UQCC3, UQCC6, UROS, USP14, USP15, USP20, USP33, USP36, USP46, USP5, UTP25, VAMP1, VAPB, VAT1L, VCPKMT, VEGFB, VGF, VKORC1L1, VMA22, VPS11, VPS16, VPS26B, VPS36, VPS41, VPS4B, VPS53, VPS8, VSNL1, VSTM2A, VSTM2L, VWA5A, VWA5B2, WASF1, WASF3, WDR33, WDR37, WDR47, WDR5, WDR54, WDR7, WHRN, WIPF3, WNK3, XKR4, XRCC1, XTBD1, YEATS4, YPEL3, YPEL4, YWHAG, ZBTB35, ZC2HC1A, ZC3H13, ZC3H6, ZC4H2, ZCCHC12, ZCCHC17, ZDHHC11B, ZDHHC15, ZDHHC17, ZDHHC22, ZER1, ZFAND1, ZFAND2A, ZFAND2B, ZFHX3, ZFHX4, ZFP28, ZFP90, ZFR2, ZFYVE27, ZMIZ2, ZMYM3, ZMYND8, ZNF142, ZNF248, ZNF25, ZNF280D, ZNF346, ZNF382, ZNF415, ZNF429, ZNF483, ZNF518A, ZNF540, ZNF574, ZNF580, ZNF583, ZNF585A, ZNF749, ZNF821, ZNF875, ZNG1A, ZSWIM7, ZYG11B

Column: 41467_2020_16225_MOESM5_ESM.xlsx-Ensembl_gene_ID-Unnamed_3
Caption: Supplementary Data 2
Genes (424): AASS, ABCC5, ABHD12, ACAP3, ACOT7, ACTN4, ADD2, ADGRL3, ADPRS, AEN, AFAP1, AFAP1L2, AGAP1, ANGPTL2, ANK3, ANKS1B, APBA2, APBB2, APOD, ARFGAP2, ARFGEF3, ARHGAP12, ARHGAP33, ARHGAP35, ARHGEF7, ARL4A, ARL4C, ARL4D, ARMCX1, ARPP21, ASCL1, ASNS, ASRGL1, ASTN1, ATCAY, ATP1A3, ATP6V1B2, B3GNT7, BAMBI, BAP1, BCAS1, BCAT1, BCHE, BEX5, BLM, BMERB1, BRINP1, BRINP3, BZW2, C1orf21, CA10, CACNA1A, CACNG4, CADM2, CAMSAP2, CARS1, CASK, CAT, CCDC117, CCDC88A, CCND1, CCNH, CDH10, CDH13, CELSR3, CEP97, CERS4, CFAP20DC, CHAD, CHD7, CHRM3, CIAPIN1, CITED1, CLCN6, CLDN1, CMTM5, CNTN1, CNTNAP2, CNTNAP5, COBL, COL11A1, COL16A1, COL20A1, COL9A1, COL9A2, CPEB4, CPSF7, CRMP1, CSMD1, CSMD3, CSNK2A2, CSPG4, CTNNA2, CTNND2, CTTNBP2, CTXND1, CYFIP2, CYRIB, DAB1, DCX, DDIT4, DDX39A, DDX3Y, DGKG, DHCR24, DLL3, DNAJA4, DNER, DNM3, DOCK1, DOCK10, DPP10, DSCAM, DSEL, EDIL3, EDNRB, EHD3, EIF4G3, ELL2, ELMO1, ELOVL6, EPAS1, EPB41L1, EPB41L2, EPB41L4B, EPS8, ERBB3, FA2H, FAM110B, FAM89A, FBLN2, FCHSD2, FGA, FGF12, FGF14, FIBIN, FKBP4, FMNL3, GAB1, GALNT13, GAP43, GATM, GDAP1, GFRA1, GGT7, GLDC, GLRX5, GLTP, GNAI1, GNG3, GNG7, GOLGA8A, GPAT4, GPATCH2L, GPR155, GPR17, GPR37L1, GPSM2, GRB14, GRIA2, GRIA3, GRIA4, GRID2, GRIK2, HDHD2, HIP1R, HMGA1, HMGCR, HSPA4L, IDH1, IGSF9B, IL17RB, INAVA, ITPR2, JMJD6, KANK1, KANTR, KAZN, KBTBD6, KCND3, KCNIP3, KCNJ10, KCNQ2, KHDRBS3, KIAA0040, KIF3A, KIZ, KLF3, KLF7, KLHL27, KLHL42, KLHL5, KLHL7, KLRC1, KLRC2, KLRC3, LHFPL3, LIMA1, LIMS2, LNX1, LRCH3, LRP1B, LRRC4C, LRRK2, LRRN1, LRRTM2, LRRTM3, LUZP2, MAGI1, MAMLD1, MAP2K4, MAPK4, MAPRE3, MAPT, MARCHF1, MASP1, MBNL2, MBP, MEGF11, MMP16, MOAP1, MORC3, MPDU1, MTCH2, MTSS1, MUS81, MYO10, MYO5A, MYT1, NAA16, NALCN, NCAM2, NCKAP5, NEU4, NF2, NFASC, NIM1K, NKX2-2, NKX3-1, NLGN1, NLGN4X, NLGN4Y, NOAZFP, NOL4L, NR0B1, NRIP3, NRXN3, NSG2, NT5E, NTNG1, NTRK3, NUDT10, NUDT11, NUP42, NXPH1, OLFM2, OLIG1, OLIG2, OMG, P2RX7, PACC1, PAFAH1B3, PCBP4, PCDH15, PCDH17, PCDH7, PCDH9, PDE4D, PDE6D, PDE7B, PDGFA, PDZD2, PEAK1, PGM3, PHACTR3, PHC2, PHF6, PHLDB1, PHYHIPL, PID1, PKIA, PLAAT1, PLEKHB2, PLEKHH2, PLLP, PLP1, PLPP4, PLPPR1, PLPPR4, PMP2, POGK, PPM1K, PPP1R16B, PPP1R9A, PPP2R2A, PPP2R2B, PRKCZ, PRMT6, PROM1, PTBP2, PTPRD, PTPRE, PTPRO, PXK, QDPR, RAB31, RAB3C, RAB6D, RALYL, RAMP1, RAP1GAP, RAP2A, RAPGEF2, RASSF2, RBM22, RCBTB1, RDH10, REC8, RFTN2, RGCC, RGS12, RGS17, RIT2, RNF144A, RNF157, RNF2, RNF40, RPS4Y1, RSU1, RTKN, SAMD4A, SAMTOR, SASH1, SCARB1, SCHIP1, SCLT1, SCN2A, SCN3A, SCRG1, SDCBP2, SEC24C, SEMA5A, SEPTIN8, SETD5, SGK1, SHISA9, SLAIN1, SLC1A1, SLC35F1, SLC6A1, SLC9A9, SLITRK1, SLITRK2, SLX4, SMAP2, SMARCD1, SNAP25, SNCA, SNTG1, SNX27, SOX10, SOX6, SOX8, SPATA6, SPOCK1, SPRED1, SPTLC2, SQLE, SRGAP2B, SSTR1, ST3GAL5, ST3GAL6, ST6GAL1, STK32A, STK35, STMN2, STMN4, STXBP1, SUCLG1, SUSD5, SV2A, SYT6, TAGLN3, TANC2, TAOK3, TCAF2, TCEAL5, TGFA, THY1, TIMP4, TMEFF2, TMEM108, TMEM163, TMEM41A, TMOD1, TMSB15A, TNK2, TNR, TNS3, TOX, TRAF4, TRAPPC2, TRIB2, TRIM24, TRIM9, TRIO, TSPAN12, TSSC4, TTC9B, TUBB4A, UGT8, UHRF2, UNC79, USP2, USP24, VXN, WASF1, XYLT1, ZC3H11A, ZCCHC17, ZDHHC11B, ZDHHC22, ZNF516, ZNF649

Column: 41467_2020_16225_MOESM8_ESM.xlsx-Sheet1-Supplementary_Data_5_Gene_list_of_clusters_after_grafting_integrated_data
Caption: Supplementary Data 5
Genes (585): ABCA1, ABHD3, ABHD5, ACAA1, ACO2, ACSBG1, ACYP2, ADAMTS1, ADCY2, ADIRF, ADM, AGT, AHCYL1, AIFM3, AIG1, AK1, AK4, AKR1C3, ALAS1, ALDH2, ALDH4A1, ALDH6A1, ALDH7A1, ALDOC, ANGPTL4, ANK2, ANXA1, APC, APOC1, APOE, AQP1, AQP4, ARC, ARHGAP5, ARID5A, ARL2, ARL4D, ARL6IP1, ASCC1, ASF1A, ASPNAT, ASRGL1, ATF3, ATP1A2, ATP1B2, ATP6AP2, ATP6V1H, AZIN1, B3GAT2, BAALC, BAG3, BAMBI, BBOX1, BBS2, BCAN, BCL2, BDH2, BMP7, BMPR1B, BNIP3, BORCS7, BRD2, BTBD17, BTG2, C11orf71, C18orf32, C3orf70, C6orf62, CABCOCO1, CALM1, CAMTA1, CAPZA2, CCDC184, CCN1, CCNL1, CD24, CD36, CD44, CD74, CD83, CD99, CDK17, CDK2AP1, CEBPB, CEBPD, CELF2, CERS1, CETN2, CFAP126, CFAP144, CFAP276, CFAP90, CH25H, CHI3L2, CIMAP3, CITED2, CKB, CKS2, CLDN5, CLNS1A, CLU, CNDP2, CNN3, CNP, CNTN1, COMT, COPE, CPE, CPEB4, CPXM2, CRB2, CRISPLD1, CRLF1, CRYAB, CRYL1, CSPG5, CSRNP1, CSRP1, CST3, CTNND2, CX3CL1, CXCL14, CXCL2, CXCL3, CYCS, DARS1, DBI, DCK, DCLK2, DDAH1, DDIT3, DDIT4, DDR1, DDT, DEAF1, DIPK2A, DKK3, DNAJB1, DNAJB4, DNER, DOK5, DPYSL2, DTNA, DUSP1, DYNLT5, DZIP3, ECRG4, EDNRB, EFEMP1, EGR1, EGR2, EIF1B, EIF4A1, EMC2, EMX2, ENHO, ENKUR, ENO1, ENOPH1, EPHX1, ESD, ETFRF1, ETNPPL, EZR, F3, FABP7, FAM107A, FAM181A, FAM181B, FAM53C, FAM89A, FAS, FAT3, FBXO2, FBXO8, FEZ1, FEZ2, FGF1, FGFR3, FHL1, FIBIN, FJX1, FNTA, FOS, FOSB, FOXJ1, FRMD3, FUT9, FXYD1, FZD3, GABARAPL2, GABBR1, GABBR2, GADD45B, GAN, GAPDH, GAS2L1, GASK1B, GATM, GBP1, GCSH, GEM, GFAP, GGCT, GJA1, GLIS3, GLO1, GLUD1, GLUL, GNB2, GNB4, GNG11, GOLIM4, GPM6A, GPM6B, GPR137B, GPR37L1, GPRC5B, GPT2, GRAMD2B, GRIA1, GRM3, GRSF1, GSTM3, GTF2B, GTF2H5, GYG2, H2AX, H2BC21, HACD3, HADHB, HAS2, HEPACAM, HEPN1, HES6, HEXIM1, HEY2, HIF1A, HILPDA, HLA-DRA, HLA-DRB1, HLA-E, HMGB1, HMGCR, HMGCS1, HMGN3, HNMT, HNRNPA2B1, HNRNPDL, HOPX, HSD17B12, HSD17B14, HSDL2, HSPA1A, HSPA1B, HSPA2, HSPA5, HSPA8, HSPB8, HSPE1, HTRA1, ID1, ID2, ID3, ID4, IDH1, IDH2, IDI1, IER2, IFI27L2, IFIT3, IFRD1, IGFBP7, IGSF1, IL6, ING1, INSIG1, INTS6, IQCK, IRF1, IRF8, ISCA2, ITGAV, ITM2C, ITPKB, JAM2, JUN, JUNB, KBTBD7, KCNE5, KCNJ16, KCTD1, KIAA0930, KIFBP, KLF10, KLF6, LAMP1, LAP3, LAPTM4B, LDHB, LDLR, LGI4, LHPP, LIMCH1, LIX1, LMCD1, LPAR4, LPL, LRATD2, LRIF1, LRIG1, LRRC3B, LRRIQ1, LRRN3, LYRM2, MAFB, MAFF, MAOB, MAP1LC3B, MAP3K13, MAPK4, MAPK8IP1, MARCKSL1, MATN2, MBOAT2, MCL1, MEIS2, METRN, METTL15, MGST1, MID1IP1, MIDN, MLC1, MPC1, MRNIP, MSMO1, MSX1, MT1E, MT1F, MT1G, MT1M, MT1X, MT2A, MT3, MTHFD2L, MXI1, MYC, MYO10, NAMPT, NARS1, NAV1, NCAM1, NCAN, NDFIP1, NDRG2, NDUFA7, NDUFB5, NEU1, NFIA, NFIB, NFKBIA, NFKBIZ, NHSL1, NIPSNAP2, NKAIN3, NKAIN4, NLRP1, NOVA1, NPAS3, NPHP4, NR2F1, NR4A1, NSMF, NTM, NTN1, NTRK2, NTS, NUDT4, NUPR1, NXT2, OGFRL1, OLFM2, PAMR1, PAQR6, PARP1, PAX6, PBXIP1, PCDH9, PDCD10, PDE4B, PDLIM3, PDLIM5, PEA15, PEBP4, PFKFB3, PFKL, PFKP, PGF, PHGDH, PHYHIPL, PIERCE1, PIGA, PKM, PLAAT4, PLCG2, PLEKHB1, PLK2, PLOD2, PLP1, PLPP3, PLSCR4, PMP2, PNRC1, POLE4, PON2, PPP1R10, PPP1R15A, PPP1R3C, PPP2R2B, PPT1, PRDX1, PRTFDC1, PRXL2A, PSAP, PSAT1, PSENEN, PTGDS, PTGES3, PTPRA, PTPRZ1, PTTG1, PTX3, PYCR2, QKI, RAB18, RAB4A, RAB5A, RAB5C, RAMP1, RANBP3L, RASD1, RBM22, RBM7, RCAN1, RDH11, RDX, RFTN2, RFX4, RFXANK, RGMA, RGS16, RGS20, RHOB, RIDA, RIMKLB, RND1, RNF13, RRAD, RSPH1, RSPO2, RSRC2, RSRP1, RTF2, RTN3, S100A1, S100A10, S100B, S1PR1, SAR1B, SAXO6, SC5D, SCD, SCD5, SCG3, SCRG1, SDC3, SDHAF3, SEMA6D, SEPHS2, SERPINE2, SERTAD1, SERTAD3, SFT2D1, SFXN5, SGCE, SH3BGR, SH3GL2, SIPA1L2, SIRAL1, SIRT2, SLC18B1, SLC1A2, SLC1A3, SLC1A4, SLC22A6, SLC25A18, SLC25A25, SLC25A33, SLC25A48, SLC2A3, SLC39A12, SLC44A1, SLC44A3, SLC4A4, SLCO1C1, SLIT2, SMIM30, SMOC1, SNAPC1, SNAPIN, SNTA1, SNX3, SOCS3, SOD3, SON, SORBS1, SOX2, SOX9, SPAG16, SPARC, SPARCL1, SPMIP6, SPOCK2, SPTSSA, SRI, SRP9, SRSF2, SRSF3, SRSF7, SSPN, ST8SIA1, STOM, STRADB, SULF1, SYT11, TALDO1, TAP1, TCEA1, TCF7L2, TCIM, TECR, TESC, THBS2, THRA, TIPARP, TMBIM6, TMEM163, TMEM170A, TMEM255A, TMEM47, TMEM9B, TNC, TNRC6B, TOB1, TPI1, TPST1, TRA2A, TRIL, TRIM47, TRIP6, TSC22D4, TSPAN3, TSPAN7, TTYH1, TUBB2A, TUBB2B, UBE2E1, UBL3, UGP2, UPP1, VCAM1, WBP2, WDFY2, YAF2, YWHAE, ZBTB2, ZDHHC14, ZFP36, ZFP36L1, ZFP36L2, ZFR, ZFYVE21, ZMYND10, ZNF385A, ZNF428

Column: 41467_2020_16225_MOESM8_ESM.xlsx-Sheet1-Unnamed_1
Caption: Supplementary Data 5
Genes (560): A2M, ACTA2, ACTB, ACTG2, ACTN1, ACTN4, ACTR3B, ADA, ADGRD1, AFAP1L2, AHR, AKAP12, AKR1C1, AKR1C2, ALDH1A1, ALDH1A2, ALDH1A3, ALDOA, ALG2, ANKH, ANKRD28, ANTXR1, ANXA2, ANXA5, AOPEP, APELA, APOD, APRT, ARF1, ARHGAP29, ARID5B, ARL4A, ARPC1B, ARPC5, ARSA, ATP1A1, ATRAID, AXL, B2M, B3GNT7, BGN, BICC1, BMP4, BPGM, BST2, BTF3, C12orf57, C1GALT1C1, C1R, C1S, C3, C5orf15, CALD1, CALU, CARD16, CASP4, CAST, CAV1, CAV2, CAVIN2, CAVIN3, CCDC80, CCND1, CCNDBP1, CD164, CD248, CD276, CD320, CD63, CDC42EP3, CDH11, CDH13, CERCAM, CES1, CFH, CHGB, CHI3L1, CHIC2, CHID1, CHL1, CHMP4B, CHST11, CKAP4, CLCF1, CLEC11A, CLIC1, CNBP, CNIH4, CNN2, CNPY2, CNPY4, COL1A1, COL1A2, COL3A1, COL6A1, COL6A2, COLEC12, COMMD6, CORO1C, COX7A2L, CP, CPQ, CPVL, CPXM1, CRABP2, CREB3, CREB5, CRIP2, CRTAP, CTHRC1, CTNNAL1, CTSB, CTSC, CTSH, CTSK, CXADR, CXCL12, CXCL8, CYBA, CYTL1, DAP, DCN, DDOST, DKK1, DNAJC3, DPT, DRD5, ECEL1, ECM1, EEF1A1, EEF1D, EEF2, EFEMP2, EFNA1, EGFL7, EIF3E, EIF3L, EIF5B, ELF1, EMD, EMID1, EMILIN1, EMP2, EMP3, ENPP1, EPCAM, ERGIC3, ERP29, ESM1, F13A1, FAM114A1, FBLN1, FBLN2, FBN1, FBXO32, FCGRT, FGL2, FHL2, FILIP1L, FKBP11, FKBP7, FLNA, FMOD, FN1, FTL, FXYD6, GANAB, GBP2, GLB1, GLIPR1, GLT8D2, GNL3, GPX3, GPX7, GRN, GSN, GUSB, HDAC2, HEXB, HLA-A, HLA-C, HM13, HMGA1, HNRNPA1, HNRNPA1L3, HSP90B1, HSPB1, IBSP, IER3IP1, IFI16, IFI6, IFITM1, IFITM2, IFITM3, IFNGR2, IGFBP2, IGFBP3, IGFBP4, IGFBP5, IGFBP6, INAFM1, INHBA, ISG15, ISG20, ISLR, ITGB1, ITM2B, KAZALD1, KDELR2, KDELR3, KIAA0040, KLF4, KRT18, KRTCAP2, LAMA4, LAMC1, LAPTM4A, LARP6, LEF1, LEPR, LGALS1, LGALS3, LGALS3BP, LHFPL6, LIMA1, LIPA, LMAN2, LMNA, LRPAP1, LRRC17, LRRC59, LRRFIP1, LUC7L3, LUM, LURAP1L, LY6E, LY96, MAB21L1, MCUB, MDFIC, MDK, MEST, MFAP2, MFAP4, MGP, MIPOL1, MLEC, MLLT3, MMP2, MMP23B, MRAP2, MTUS1, MXRA8, MYADM, MYDGF, MYH9, MYL12A, MYL12B, MYL6, MYL9, NACA, NENF, NFE2L2, NINJ1, NOP53, NOTUM, NPC2, NPM1, NREP, NUCB1, NUCB2, OAF, OCIAD2, OGFOD3, OLFML3, OSR2, OST4, OSTC, OTOR, P2RY14, P4HA2, PAM, PCBP1, PCDHB2, PCOLCE, PDCD4, PDGFD, PDGFRA, PDIA3, PDIA4, PDIA6, PDLIM1, PDLIM4, PDLIM7, PER2, PFDN5, PFN1, PGRMC1, PHLDA2, PI16, PIGT, PITX2, PLA2G2A, PLAT, PLAUR, PLBD1, PLD3, PLEKHO1, PLOD1, PLP2, PLPP5, PLTP, PPA1, PPDPF, PPIB, PPIC, PPP1R14A, PRDX4, PRELP, PROS1, PROX1, PRRG3, PRSS23, PSMA4, PSMB1, PTGER2, PTMA, PTMS, PTN, PTPRE, PYCARD, QPCT, RAB32, RAB34, RACK1, RAMP2, RARRES2, RBMS3, RBP1, RBP4, RCN3, REEP3, RNASET2, RND3, RPL10, RPL10A, RPL11, RPL12, RPL13, RPL13A, RPL14, RPL15, RPL17, RPL18, RPL18A, RPL19, RPL21, RPL22, RPL23, RPL23A, RPL24, RPL26, RPL27, RPL27A, RPL28, RPL29, RPL3, RPL30, RPL31, RPL32, RPL34, RPL35, RPL35A, RPL36, RPL36A, RPL36AL, RPL37, RPL37A, RPL38, RPL39, RPL4, RPL41, RPL5, RPL6, RPL7, RPL7A, RPL8, RPL9, RPLP0, RPLP1, RPLP2, RPN2, RPS11, RPS12, RPS13, RPS14, RPS15, RPS15A, RPS16, RPS17, RPS18, RPS19, RPS2, RPS20, RPS21, RPS23, RPS24, RPS25, RPS27, RPS27A, RPS29, RPS3, RPS3A, RPS4X, RPS5, RPS6, RPS7, RPS8, RPS9, RSL1D1, S100A11, S100A16, S100A4, S100A6, S1PR2, SAR1A, SAT1, SCARB2, SCG5, SCGB1A1, SCGB3A1, SCPEP1, SCUBE2, SDC2, SDF2L1, SDF4, SEC13, SEC31A, SEC61B, SEC61G, SELENOF, SELENOM, SERF2, SERPINA1, SERPIND1, SERPINE1, SERPINF1, SERPING1, SERPINH1, SEZ6L2, SFRP4, SH3BGRL3, SHC1, SIL1, SIVA1, SLC12A2, SLC2A1, SLC38A2, SLPI, SNRPB, SNRPD2, SNRPE, SOX4, SPHK1, SPINT2, SPOCD1, SPSB1, SRP14, SRP19, SRPX2, SSR2, SSR4, STC1, STEAP1, STK17A, SUB1, SURF4, SVIL, SYCE1L, TAGLN, TAGLN2, TCEA3, TCF12, TCF4, TCN2, TCTN1, TF, TFF3, TFPI2, TGFB1I1, THBS1, THBS4, THSD4, TIMP1, TM4SF1, TM4SF18, TMED2, TMED3, TMED4, TMED9, TMEFF2, TMEM109, TMEM158, TMEM176A, TMEM176B, TMEM178A, TMEM179B, TMEM233, TMEM258, TMEM39A, TMEM45A, TMEM59, TMEM70, TMEM98, TMSB10, TMSB4X, TNFAIP2, TNFAIP6, TNFRSF11B, TNFRSF12A, TNFRSF21, TNFSF10, TOMM5, TPH1, TPM1, TPM2, TPM4, TPT1, TRAM1, TRMT112, TRPM3, TSC22D1, TSHZ2, TSKU, TSLP, TSPAN13, TSPAN4, TSPO, TUBA1C, TUBB6, TUSC3, TWSG1, TXNDC15, U2AF1, UBA52, UBE2I, UFM1, UGDH, UQCC5, UXT, VCAN, VCL, VIM, VKORC1, WDR83OS, WEE1, WIF1, WWTR1, XBP1, ZYX
